Source: Rummagene, which extracts columns of genes from supplementary tables. Genes are given as human symbols even where the study used another organism, and not in the table's order.

Genes (11): HDAC5, HDAC6, HDAC8, HDAC11, HDAC4, HDAC7, HDAC9, HDAC3, HDAC1, HDAC2, HDAC10
Column: main.nxml--Gene_Name

Paper: PMC10831610
